Gene lists read by software from the paper's tables and supplementary files (Rummagene). Names were converted to human gene symbols, whatever the organism studied; row order is not kept.

Genes (101): ABL1, AMD1, ARID4A, ATRX, AURKA, AURKB, BCL3, BIRC5, BUB1, CCNA2, CCND1, CDC27, CDC45, CDC6, CDC7, CDKN1B, CENPE, CENPF, CHEK1, CKS1B, CKS2, CUL1, CUL4A, DKC1, DMD, DTYMK, E2F3, ESPL1, EWSR1, H2AZ1, HIF1A, HMGA1, HMGB3, HMGN2, HMMR, HNRNPU, HOXC10, HSPA8, ILF3, INCENP, JPT1, KIF11, KIF20B, KIF22, KIF23, KIF2C, KIF4A, KNL1, KPNA2, MAD2L1, MCM2, MCM5, MEIS2, MKI67, MNAT1, MT2A, NASP, NDC80, NOTCH2, NSD2, NUMA1, ODF2, ORC5, ORC6, PBK, PDS5B, PLK1, POLA2, POLE, PRC1, PRIM2, PRP4K, PURA, RASAL2, RBL1, SLC12A2, SLC38A1, SLC7A1, SLC7A5, SMAD3, SMARCC1, SMC2, SMC4, SNRPD1, SS18, STIL, STMN1, SUV39H1, SYNCRIP, TGFB1, TLE3, TNPO2, TOP1, TOP2A, TPX2, TROAP, TTK, UBE2C, UBE2S, UCK2, WRN
Column: can-21-4443_supplementary_data_suppst2.xlsx-HALLMARK_G2M_CHECKPOINT-Unnamed_1
Caption: Click here for additional data file

Genes (57): ADCY6, AK3, BCAM, BOLA2, CETN2, COX17, DAD1, DDB2, DGUOK, EDF1, ELOA, ERCC1, ERCC5, GPX4, GTF2B, GTF2H5, GTF3C5, HPRT1, IMPDH2, MPG, NCBP2, NELFCD, NME1, NT5C3A, PCNA, PDE4B, PNP, POLA2, POLB, POLD4, POLE4, POLR1D, POLR1H, POLR2A, POLR2H, POLR2I, POLR2J, POLR3C, POLR3GL, PRIM1, RAD51, REV3L, RFC2, RFC3, RFC4, RFC5, RPA3, SAC3D1, SNAPC4, SSRP1, SUPT4H1, SUPT5H, SURF1, TAF1C, TMED2, UMPS, XPC
Column: can-21-4443_supplementary_data_suppst2.xlsx-HALLMARK_DNA_REPAIR-SYMBOL
Caption: Click here for additional data file

Paper: PMC9627132
